Paper: PMC12668921
Source: Rummagene, which extracts columns of genes from supplementary tables. Genes are given as human symbols even where the study used another organism, and not in the table's order.

Column: fnut-12-1603038.nxml-Table_1-Gene_symbol
Genes (11): SULT1A2 STEAP4 TSKU ABCG2 TCF7L2 MC4R PYY KLB FTO LGR4 BDNF

Column: fnut-12-1603038.nxml-Table_2-Gene
Genes (6): APOA5 ANKK1 APOE FTO ADRA2A MC4R
